Paper: PMC10885142
Gene lists read by software from the paper's tables and supplementary files (Rummagene). Names were converted to human gene symbols, whatever the organism studied; row order is not kept.

Column: ja3c14779_si_001.pdf-27-P1
Genes (9): C9 POLR3F C4A POLR3H TBL1XR1 C3 C5 SUPT20H C2

Column: ja3c14779_si_001.pdf-27-C24
Genes (8): CD82 POLR3F CKLF TBL1XR1 SUPT20H C2 C3 MIEN1

Column: ja3c14779_si_001.pdf-27-C25
Genes (12): CKLF BBS9 C6 POLR3E CD82 C7 CDK5RAP1 C2 NUCLEOLIN POLR3G PLAC8 MIEN1

Column: ja3c14779_si_001.pdf-28-C4
Genes (6): C4A C12orf57 C6 C5 POLR3H C2

Column: ja3c14779_si_001.pdf-29-C2
Genes (9): SUPT20H CD82 C2 BBS9 C7 MIEN1 POLR3G CKLF C3

Column: ja3c14779_si_001.pdf-29-C3
Genes (5): POLR3H C2 CD82 POLR3F C3

Column: ja3c14779_si_001.pdf-53-C36
Genes (7): C2 C6 POLR3G SUPT20H CD82 PLAC8 CDK5RAP1

Column: ja3c14779_si_001.pdf-53-C35
Genes (5): C7 MIEN1 CNOT11 C9 POLR3F

Column: ja3c14779_si_001.pdf-54-C43
Genes (7): C4A CD82 CKLF C7 C6 C3 CNOT11

Column: ja3c14779_si_001.pdf-58-C_1
Genes (8): POLR3G CD82 CNOT11 TBL1XR1 C12orf57 C3 C7 C5

Column: ja3c14779_si_001.pdf-59-C
Genes (8): CNOT11 C6 POLR3F C3 CKLF C12orf57 CDK5RAP1 POLR3G

Column: ja3c14779_si_001.pdf-151-C16
Genes (5): PLAC8 C4A SUPT20H C12orf57 C9

Column: ja3c14779_si_001.pdf-162-O1
Genes (7): C12orf57 C3 C7 POLR3F C4A TBL1XR1 CNOT11

Column: ja3c14779_si_001.pdf-163-C27
Genes (9): SUPT20H CKLF C5 MIEN1 C3 BBS9 C9 C6 C2

Column: ja3c14779_si_001.pdf-163-C28
Genes (5): POLR3F PLAC8 C4A CKLF BBS9

Column: ja3c14779_si_001.pdf-163-C29
Genes (7): BBS9 CD82 C5 C9 C6 PLAC8 C3

Column: ja3c14779_si_001.pdf-166-C28_1
Genes (5): BBS9 C4A CKLF POLR3F C12orf57

Column: ja3c14779_si_001.pdf-167-D_1
Genes (7): C5 C6 C7 C9 CNOT11 C2 CD82

Column: ja3c14779_si_001.pdf-179-C39
Genes (11): CD82 POLR3H C2 BBS9 PLAC8 C5 C3 SUPT20H MIEN1 C9 TBL1XR1

Column: ja3c14779_si_001.pdf-180-C5
Genes (5): C5 C3 C2 C4A C6

Column: ja3c14779_si_001.pdf-182-C13
Genes (9): TBL1XR1 MIEN1 C4A BBS9 C9 C2 C3 C5 SUPT20H

Column: ja3c14779_si_001.pdf-185-B
Genes (7): POLR3F CNOT11 C4A CDK5RAP1 CDK5RAP2 C6 IFIT1

Column: ja3c14779_si_001.pdf-186-D
Genes (6): NUCLEOLIN POLR3F C6 C7 CKLF C12orf57
